Paper: PMC13743198
Source: Rummagene, which extracts columns of genes from supplementary tables. Genes are given as human symbols even where the study used another organism, and not in the table's order.

Column: v1.xml-Table_1-Gene
Genes (6): CCNA2, SERPINB5, CDH1, CDK1, KRT5, GAPDH
